Paper: PMC3166273
Source: Rummagene, which extracts columns of genes from supplementary tables. Genes are given as human symbols even where the study used another organism, and not in the table's order.

Column: 1476-4598-10-85.nxml--Gene_Symbol
Caption: in order to identify the most suitable DNA methylation markers for colorectal cancer (Table **1**)  Names, chromosomal location, and sequence accession number for genes analyzed in the present studyBEX1C3orf14CNRIP1COL15A1FBN1FERMT2FHL1INAKCNQ2LEF1MEF2CSNCAUBE3A
Genes (13): SNCA KCNQ2 CEP15 FERMT2 COL15A1 FHL1 UBE3A MEF2C INA BEX1 LEF1 CNRIP1 FBN1

Column: 1476-4598-10-85-S1.DOC-2-Biomarkers
Caption: from various cancer tissues other than colon cancer were included (described in Additional file **1**)  Additional file 1Supplemental tables  Click here for file
Genes (5): INA FBN1 MAL SNCA CNRIP1
